Source: Rummagene, which extracts columns of genes from supplementary tables. Genes are given as human symbols even where the study used another organism, and not in the table's order.

Genes (1277): ABAT, ABCA12, ABCC8, ABCD4, ACOX2, ACSM4, ACSM6, ACTN4, ACVR1, ACVR2A, ADAMTS18, ADCY3, ADCY5, ADCY7, ADCY8, ADCY9, ADCYAP1, ADCYAP1R1, ADIG, ADIPOQ, ADNP, ADORA2B, ADRA1A, ADRA1B, ADRA2A, ADSS1, AGER, AGK, AGT, AHI1, AK4, AKAP6, AKR1B10, AKR1C3, AKT1, ALDH4A1, ALDH7A1, ALDOA, ALKBH8, ALOX5, ALPK3, AMN1, ANG, ANGPT1, ANKRD17, ANKRD27, ANO1, ANO6, ANXA1, ANXA2, ANXA4, ANXA5, AP2A1, AP2M1, APBA2, APC, APCS, APOA1, APOA2, APOBR, APOC3, APOE, APOH, APPL1, APPL2, AR, ARF1, ARFGAP2, ARFGAP3, ARHGEF16, ARID3B, ARID4B, ARL1, ARNT, ASAP1, ASS1, ATAD1, ATAD5, ATF2, ATP13A2, ATP2A2, ATP2A3, ATP2C1, ATP6V1C1, ATP6V1E1, ATP6V1G3, ATP7A, ATR, AURKA, AURKB, AUTS2, AVIL, AWAT2, B3GAT2, B4GALNT1, BAD, BAG5, BBS5, BCL2, BCL2L12, BFAR, BHLHA15, BID, BIN1, BIRC2, BLZF1, BMP2, BMP4, BMP6, BMP7, BMPR1A, BNIP3, BOK, BRCA1, BRD8, BRS3, BTBD7, C14orf39, C1GALT1, C1QTNF12, C3AR1, C9orf72, CABP4, CACNA1D, CADM1, CALB1, CALB2, CALCA, CALM1, CALR3, CAMK1, CAMK4, CAPN10, CARD11, CARD8, CARMIL2, CARTPT, CASP10, CASP5, CASP8, CASR, CATSPER2, CATSPER4, CATSPERZ, CAV1, CAV3, CCAR2, CCBE1, CCDC125, CCL11, CCL19, CCL3, CCL3L3, CCNA2, CCND1, CCNE1, CCNYL1, CCR7, CD177, CD226, CD274, CD300A, CD44, CD74, CDA, CDC42EP5, CDH24, CDK5RAP2, CDKL3, CDT1, CEACAM1, CELSR3, CEMIP, CENPF, CENPN, CENPQ, CEP55, CER1, CES1, CFLAR, CHD7, CHFR, CHI3L1, CHMP1B, CHMP2A, CHORDC1, CHRAC1, CHRM1, CHRNA1, CHRNA3, CHRNG, CIDEA, CISH, CLASP1, CLASP2, CLC, CLCF1, CLIC3, CLK2, CLMN, CLN6, CLN8, CLTA, CLTRN, CLU, CMA1, CMTR1, CNIH2, CNKSR3, CNTROB, COCH, COG2, COL6A3, COLEC10, COMMD1, COPS6, CPT1C, CREB1, CRHBP, CRHR1, CRHR2, CRLF1, CRY1, CSF1, CSH2, CSNK1D, CSNK2A2, CSNK2B, CST1, CST11, CSTA, CTDNEP1, CTDSPL2, CTLA4, CTNNB1, CTNNBIP1, CTSB, CTSL, CTTN, CUBN, CUL3, CXCL13, CXCR4, CYBB, CYLD, CYP11B2, CYP26A1, CYP2C18, CYP2J2, CYP39A1, CYP4F2, CYP7A1, CYP7B1, CYREN, DAAM2, DAB1, DAB2IP, DAGLB, DBR1, DCN, DDIT3, DDR1, DDX39B, DDX5, DEFA3, DEFB103A, DEFB116, DELE1, DENR, DGKH, DHX36, DHX9, DICER1, DKK1, DLG1, DLL4, DMAP1, DMP1, DMXL1, DNAAF4, DNAJB2, DNM1, DNM3, DNMBP, DOCK11, DPP4, DPY19L2, DROSHA, DSG2, DTL, DTNA, DTX1, DUOX2, DUSP10, DUSP11, DUSP18, DUSP2, DUSP4, DUSP7, DVL1, DVL2, DYNC1I2, DYNC1LI1, DYNLT2B, DYSF, E2F1, E2F7, ECT2, EDN3, EDNRB, EEF2K, EEFSEC, EFEMP1, EGFR, EGR2, EHD1, EID2, EIF2B4, EIF4EBP1, EIF6, ELAC1, ELL3, ELP2, ENG, ENO2, ENO3, ENPP3, EP300, EPHA3, EPHA5, EPHB1, EPM2AIP1, EPO, ERCC2, ERN2, ERP29, ERRFI1, ESRRA, ETFBKMT, ETS1, ETV5, EXOSC1, EXOSC2, EXOSC3, F2, F2R, FADD, FADS1, FAM20C, FAM3A, FANCA, FASLG, FBL, FBLN2, FBXL13, FBXL20, FBXO22, FBXO6, FCGR2B, FCRL3, FERMT1, FERMT3, FGB, FGF1, FGF13, FGF8, FGFR2, FGG, FIGNL1, FITM1, FKTN, FOXA2, FOXC1, FOXO1, FOXP3, FPR2, FREM2, FRS2, FSHB, FUZ, FYN, G0S2, G6PD, GABRB1, GADD45A, GALNT11, GATA2, GATA3, GBP5, GBP6, GBX2, GCC2, GCH1, GCNT2, GCSAM, GDI1, GDPD1, GFI1, GFM2, GGT7, GH1, GHSR, GIMAP7, GJA1, GK2, GLI1, GLI2, GLI3, GMPR, GNB2, GNRH1, GOLGA4, GOLGA8O, GPAA1, GPATCH3, GPR15LG, GPR161, GPR173, GPR65, GPR78, GPRC5A, GPRC5B, GPSM3, GPX4, GRB2, GREM1, GRHL3, GRID2, GRIN3A, GRIP1, GRPEL1, GSG1L, GSK3A, GSK3B, GSN, GSTA5, GSTM1, GSTM2, GSTO1, GSTP1, GXYLT2, GYS1, H2AX, H2BC12, H2BW2, H3C6, H4C13, H4C2, HAMP, HAP1, HAUS7, HBG1, HCK, HCN3, HCRT, HES5, HFM1, HHEX, HIF1A, HIRA, HJURP, HLA-DQA2, HLA-G, HLX, HMGA1, HMGCR, HMOX1, HNF4A, HORMAD1, HOXA11, HOXA5, HOXB7, HOXD10, HOXD9, HP, HPCA, HPRT1, HPSE, HRAS, HS3ST5, HSD17B2, HSF4, HSP90AA1, HSPA1A, HSPA2, HSPA5, HSPA8, HTRA2, HYAL1, HYAL2, HYCC1, IBTK, ICAM1, ID3, IDO2, IFI16, IFI6, IFT122, IFT20, IFT46, IGBP1, IGF2, IGF2BP1, IGF2BP2, IGFBP5, IHH, IHO1, IKBKB, IL10, IL12A, IL12B, IL12RB1, IL13, IL13RA2, IL15, IL16, IL17B, IL18R1, IL1B, IL1R2, IL1RAPL1, IL23R, IL31RA, IL36A, IL4, IL4R, IL5, IL6R, IL6ST, IMPACT, INAVA, ING1, INO80E, INPP5D, INPP5F, INSR, IPO8, IQGAP1, IRF2BP1, IRF4, IRF6, IRGM, IRS2, ISL1, ITGA2, ITGA2B, ITGA4, ITGA6, ITGAM, ITGB1, ITGB1BP1, ITGB7, ITPKB, ITPR2, ITSN2, JAKMIP1, JARID2, JMY, JSRP1, JUN, KANK1, KANK3, KARS1, KAT2A, KAT7, KCNB1, KCNC3, KCNE1, KCNE4, KCNJ10, KCNJ11, KCNJ12, KCNMB1, KCNMB4, KDF1, KDM6A, KIF13B, KIF19, KIF1A, KIF20B, KIF3B, KIF5B, KIT, KL, KLF4, KLHL10, KLHL40, KMT2A, KNDC1, LAMTOR2, LATS2, LBP, LCE3C, LCK, LCLAT1, LDB2, LDHD, LDLRAD4, LEP, LFNG, LGALS9, LGR4, LILRB1, LIMCH1, LMO4, LMOD1, LMTK2, LNPEP, LOX, LPAR1, LRFN5, LRGUK, LRP2, LRP5, LRP6, LRR1, LRRK2, LRTOMT, LSM14A, LSS, LYST, LYZL4, LZTS3, MACROH2A1, MACROH2A2, MAFF, MAG, MAGEA2, MAGED2, MAL, MALL, MALT1, MAP1A, MAP2, MAP2K1, MAP3K1, MAP3K10, MAP4K5, MAPK3, MAPK8IP2, MAPKBP1, MAT1A, MCAT, MCF2, MCOLN1, MCTP2, MDM2, MECP2, MED1, MED25, MEGF8, MEIOB, MEIOC, MGST2, MICB, MID1, MID1IP1, MIMS2, MKKS, MKS1, MLXIPL, MMADHC, MMP14, MMRN2, MMS19, MORC1, MOSPD2, MPPE1, MRPL34, MRPL43, MRPS18A, MRPS35, MS4A2, MSH6, MST1R, MSX1, MSX2, MT-ATP6, MT-CYB, MT3, MTNR1B, MTOR, MTREX, MUC17, MUC20, MUC5AC, MVK, MYADM, MYB, MYBL2, MYBPC3, MYBPH, MYF5, MYH10, MYH7, MYH9, MYO18B, MYO5A, MYOF, NALF2, NAPA, NASP, NAT10, NAV1, NCKAP1, NCKAP1L, NCKAP5L, NCSTN, NDST1, NDUFA1, NDUFA11, NDUFA9, NDUFAB1, NDUFAF1, NDUFS4, NDUFV1, NECTIN2, NECTIN3, NEK6, NEK7, NELFA, NETO2, NEUROD1, NEUROG3, NFE2L1, NGLY1, NIBAN2, NKAP, NKD1, NKD2, NKX2-5, NLRC3, NLRC5, NLRP1, NLRP2, NLRP2B, NLRP3, NME2, NME5, NMNAT3, NOB1, NOC2L, NOD2, NODAL, NOS3, NOTCH1, NOTCH2NLA, NOXA1, NPFFR2, NPHS1, NPM1, NPY, NQO1, NR3C1, NR4A3, NR5A1, NRG1, NRG3, NRG4, NRP1, NSD2, NTF4, NUMA1, NUP133, NUP85, NUP88, NUS1, NUSAP1, NXF3, NXNL2, OC90, OPRL1, OR1Q1, OR2M5, OR2Y1, OSBPL1A, OSR1, OTOP1, OTUB1, OTULIN, OVGP1, OXT, OXTR, P2RX3, P2RX7, PABIR1, PACSIN2, PAIP1, PAK1, PALLD, PANX3, PAQR3, PARD3B, PARK7, PARVA, PAWR, PAX6, PCBP4, PCDHGB5, PCID2, PCK2, PCLO, PCNA, PCSK4, PCYOX1, PDAP1, PDE2A, PDGFA, PDGFB, PDGFD, PDGFRA, PDIA5, PDLIM7, PDPK1, PDPN, PDPR, PDX1, PDXDC1, PDZD7, PEBP1, PECR, PENK, PFN2, PGR, PHB2, PHLDA2, PICALM, PIGF, PIK3C2A, PIK3CG, PIK3R1, PIK3R4, PINK1, PIP4K2C, PIP5K1A, PITX2, PIWIL2, PKIG, PKLR, PKN1, PKP2, PLA2G15, PLA2G4A, PLCB1, PLCE1, PLEKHA8, PLIN5, PLK5, PLPP2, PLTP, PMAIP1, PML, POGLUT1, POGZ, POLDIP3, POLG, POLR2A, POLR2D, POM121L12, POMC, POPDC1, POU4F1, PPARD, PPARG, PPARGC1A, PPBP, PPFIA1, PPFIA4, PPIB, PPIH, PPL, PPME1, PPP1R3D, PPP2R3A, PPP2R3C, PPP3CB, PRAG1, PRCC, PRDM1, PRDM12, PRDM16, PRDX2, PRDX3, PRDX4, PRELP, PREPL, PRICKLE2, PRIM1, PRKAA1, PRKAR1A, PRKAR2B, PRKCA, PRKCD, PRKCE, PRKCI, PRKCZ, PRKN, PRMT8, PROCA1, PRPF40A, PRRX1, PRSS2, PRXL2C, PSAP, PSENEN, PSMA2, PSMA4, PSMA6, PSMB10, PSMB3, PSMB5, PSMB6, PSMC1, PSMD1, PSMD10, PSMD2, PSMD9, PSME4, PTBP1, PTEN, PTGS2, PTK2, PTK2B, PTK6, PTPN18, PTPN2, PTPRC, PVR, PYCARD, RAB10, RAB11FIP3, RAB17, RAB3GAP1, RAD9B, RAN, RAP1A, RAP1B, RAPH1, RARA, RASGRP4, RASIP1, RASL10B, RASSF2, RB1, RBBP8, RBM15, RBMY1A1, RBP4, RDH10, RECQL, RECQL5, REL, RELCH, REM1, RERE, RESF1, RET, RFFL, RFWD3, RFX3, RGCC, RGS14, RGS2, RGS4, RHOD, RHOG, RHOV, RIF1, RIMS1, RIPOR2, RNASEL, RNF125, RNF139, ROBO1, ROCK1, ROGDI, RPA2, RPGRIP1L, RPL10L, RPL12, RPL41, RPL5, RPS12, RPS24, RPS27A, RPS6, RPS6KB1, RPS7, RRP1B, RSAD2, RSPO2, RSPO3, RTCB, RTN4, RUNX1, RYK, S100A10, S100A12, SAP30L, SASH1, SBNO2, SCAMP5, SCAP, SCFD1, SCN1A, SCUBE1, SCX, SCYL2, SDC4, SDCCAG8, SEC11A, SEC13, SELE, SEPHS1, SERINC5, SERPINA12, SERPINB1, SETD1B, SFN, SFRP4, SFTPD, SFXN5, SGCD, SGIP1, SHANK1, SHISA6, SHQ1, SIDT2, SIK1, SIPA1L1, SIRT1, SIRT2, SIRT3, SLAMF6, SLAMF8, SLC11A1, SLC12A6, SLC16A8, SLC17A7, SLC1A1, SLC1A2, SLC1A6, SLC22A16, SLC22A4, SLC23A2, SLC25A2, SLC25A29, SLC25A30, SLC25A5, SLC27A1, SLC27A4, SLC29A1, SLC29A2, SLC2A1, SLC31A1, SLC32A1, SLC35B2, SLC38A3, SLC39A10, SLC51A, SLC51B, SLC6A4, SLC7A11, SLC7A6, SLC8A1, SLF2, SLIT3, SMAD3, SMAD6, SMAD7, SMG7, SMO, SMPD3, SNAP47, SNAPIN, SNCA, SOCS4, SOCS5, SOD1, SORL1, SOX10, SOX17, SOX21, SOX8, SOX9, SPAG17, SPAG4, SPAG9, SPART, SPIRE1, SPIRE2, SPN, SPPL3, SPTB, SRC, SRCIN1, SRD5A1, SREBF2, SRF, SRSF10, SSH1, SSNA1, SSTR2, ST3GAL4, STAC3, STAG2, STAR, STAT2, STAT5B, STC1, STK25, STK26, STK3, STK39, STMN2, STPG1, STX4, STYXL1, SUCLA2, SUGT1, SULF2, SULT2B1, SUN1, SUV39H2, SVBP, SYCP2, SYN1, SYNPO2L, SYT1, SYT17, SYT3, SYT4, SYTL4, TACC3, TADA3, TAF13, TAOK1, TAP1, TAPBP, TBC1D20, TBX3, TCAP, TCF23, TCF7L2, TCP1, TDRD1, TDRD9, TERB2, TERF2, TERT, TET1, TFAP4, TFDP2, TGFB1, TGFB2, TGFBR1, TGM3, THBS1, TIA1, TIAM1, TICAM1, TIGIT, TKT, TLR3, TLR9, TM7SF2, TMC2, TMC8, TMEM100, TMEM216, TMEM38A, TMEM38B, TMIGD2, TMOD4, TMPRSS6, TNF, TNFAIP3, TNFRSF14, TNFRSF21, TNFSF11, TNFSF15, TNFSF4, TNIK, TNNT3, TOP2B, TP63, TPH2, TPM1, TRAF2, TRAF3IP2, TRAF6, TREX1, TRIB2, TRIB3, TRIM11, TRIM27, TRIM32, TRIM35, TRIM39, TRIM44, TRIM6, TRIM65, TRIM71, TRIM9, TRIP13, TRMO, TRMT10B, TRMT112, TRPC3, TRPM4, TRPM6, TRPV1, TSG101, TSLIG3A, TSPO, TSSK2, TTBK2, TTLL6, TUBGCP2, TWF1, TWIST1, TXN, UBASH3B, UBB, UBE2C, UBL4B, UBXN2A, UCN, UFL1, UGT1A1, UHRF2, UIMC1, ULK3, UNC13A, UNC13D, UNC5D, UPF1, UQCRB, USO1, USP19, USP43, VAMP1, VASH1, VASP, VAV3, VCP, VEGFA, VNN1, VPS53, VSTM5, WASL, WBP4, WIPF2, WNK1, WNK4, WNT3, WNT3A, WNT7A, WT1, WWP2, XBP1, XCL1, XRCC1, YWHAE, YWHAQ, ZAP70, ZBTB1, ZC3H12A, ZDHHC8, ZEB2, ZFP36L1, ZMAT2, ZMYND10, ZNF207, ZP3, ZPBP2, ZRANB3
Column: bt-30-1-98-supple2.xlsx-GO_BP-Unnamed_84

Genes (1268): AAMDC, AAMP, AARS1, ABCA1, ABCA13, ABCE1, ABCG1, ABCG2, ABL1, ABL2, ABO, ACACB, ACAN, ACOT2, ACP3, ACP5, ACSF3, ACTN2, ACTN3, ACVR1, ACVR1B, ACVR2B, ACVRL1, ADAM15, ADAM17, ADAM2, ADAM28, ADAMTS18, ADCY4, ADCY7, ADCYAP1, ADD1, ADGRB1, ADORA1, ADORA2B, ADRA1A, ADRA2C, AFG3L2, AGRN, AGT, AGTR1, AGTR2, AGXT, AHSP, AIG1, AIPL1, AJAP1, AKAP6, AKR1C1, AKT1, AKT2, ALDH3A2, ALDOA, ALOX12, ALOX5AP, AMOT, ANAPC5, ANGPT2, ANKIB1, ANO6, ANXA3, ANXA4, AP2A1, AP3D1, AP3S1, APBA1, APBB1, APC, APEX1, APLF, APLN, APOA4, APOBEC1, APOBEC3G, APOC2, APOC3, APOM, AQP1, AR, ARAP1, AREG, ARF1, ARF3, ARFGEF1, ARHGAP44, ARHGEF10L, ARID4A, ARID4B, ARID5B, ARL6, ARNT, ARRB2, ASAH1, ASAH2B, ASF1B, ASIC1, ASIC2, ASL, ASZ1, ATF4, ATM, ATP13A2, ATP1B1, ATP2A3, ATP2B1, ATP2B4, ATP5IF1, ATP6V1C2, ATP6V1E1, ATP8B3, ATRX, ATXN3, AUNIP, AURKA, AXL, B4GALT1, BACE1, BAD, BAG2, BAK1, BAP1, BAX, BCL10, BCL11A, BCL2L1, BCL2L12, BCL6, BDKRB2, BDNF, BHLHA15, BHLHE40, BICDL2, BIK, BIN1, BIRC3, BLM, BMAL1, BMI1, BMP4, BMP6, BMP7, BMPR1A, BMPR1B, BNIP3L, BNIPL, BPGM, BRAF, BRCC3, BRD7, BST2, BTRC, C1GALT1C1L, C1QBP, C5AR1, C5AR2, CA5B, CABIN1, CACNA1D, CACNA1H, CAD, CALCR, CALM1, CALR, CAMSAP2, CARMIL2, CASK, CASP8AP2, CASP9, CAT, CATSPER1, CAV3, CAVIN2, CBARP, CBL, CBR1, CBS, CCDC40, CCDC91, CCL2, CCL20, CCL21, CCL3, CCL4, CCL5, CCN1, CCN2, CCNA1, CCND1, CCNE2, CCP110, CCR1, CCR6, CCR7, CCR8, CCSAP, CD27, CD300A, CD36, CD40, CD74, CD83, CDC14C, CDC42EP4, CDC6, CDC7, CDH22, CDH23, CDK1, CDK5R1, CDK5RAP2, CDKL3, CDKL5, CEBPA, CELSR2, CEMIP, CENPS, CEP72, CFAP221, CHD7, CHI3L1, CHMP4B, CHP1, CHRM2, CHRM4, CHRNA10, CHRNA3, CHRNA6, CHRNA7, CHST12, CHTOP, CHUK, CISH, CLASP1, CLASP2, CLCN1, CLEC9A, CLGN, CLK3, CLK4, CLTC, CMTM2, CMTM5, CNBD2, CNN3, CNOT11, CNR1, COCH, COL11A1, COL1A1, COL7A1, COPG2, COPS7B, CORIN, CPB2, CR1, CRABP2, CREBL2, CRH, CRHR1, CRK, CRKL, CRP, CRYAB, CSF1R, CSGALNACT1, CSHL1, CSNK1E, CSPG4, CST2, CTBP1, CTLA4, CTNNA1, CTNNA2, CTNNBIP1, CTNND2, CTR9, CTSH, CTSV, CUL3, CUX1, CXCL10, CXCL12, CYCS, CYP17A1, CYP19A1, CYP1B1, CYP21A2, CYP27A1, CYP2D7, CYP2S1, CYP4F22, DAB2, DAB2IP, DBF4, DBH, DCN, DCSTAMP, DCT, DDIT4, DDX1, DDX20, DEFB118, DEFB119, DGAT1, DHFR, DHX33, DHX36, DICER1, DIO3, DKK1, DKK3, DLG2, DLG4, DLL3, DMRTC2, DMTN, DNAH11, DNAJB4, DNM2, DPM1, DPP10, DPP4, DPP6, DRD2, DRD4, DTNBP1, DUSP3, DUSP5, DUSP8, DVL2, DVL3, DYNC1H1, DYNC1LI2, DYNLL1, DYRK3, DYSF, ECHDC1, EDN1, EDNRA, EED, EGFR, EGR1, EHD4, EIF2B1, EIF2B3, EIF3A, EIF4EBP1, EIF4G1, EMILIN1, ENO1, ENO3, ENTR1, EP300, EPHA1, EPHB2, EPHX1, EPO, EPS8, EREG, ERFE, ERH, ERLIN1, ERP29, ESR1, ETFBKMT, ETNK2, ETS1, EVL, EXOC3, EXOSC1, EXOSC3, EXOSC5, EZH2, F2, F2R, F2RL1, F7, FAM20C, FANCD2, FASTKD3, FAT4, FBN1, FBXO5, FBXO7, FBXW2, FCER1G, FDXR, FFAR2, FGA, FGF10, FGF2, FGF20, FGF21, FGF8, FGF9, FGFR1, FGR, FH, FICD, FKBP1B, FLCN, FLNA, FMN2, FNBP1L, FNDC3A, FOLR1, FOS, FOXA1, FOXC2, FOXE1, FOXE3, FOXK1, FOXN4, FOXO3, FOXP1, FPR2, FRS2, FSD1, FTHL17, FYN, FZD1, FZD4, FZD5, GAA, GAB1, GADD45GIP1, GALP, GAS2L1, GAS6, GATA3, GATA4, GBA1, GCM1, GDF2, GDF3, GDF7, GFI1, GGT5, GH2, GHR, GHRL, GINS4, GJA5, GJC2, GLI2, GLI3, GLMN, GLP1R, GLUD1, GML, GNAI3, GNB3, GNG3, GOLGA4, GOLT1B, GORASP1, GOT2, GPHA2, GPHRB, GPI, GPR183, GPR37L1, GPR83, GPRASP3, GPX8, GRAMD1A, GREM1, GRIN1, GRIN3A, GRP, GSDME, GSG1L, GSK3B, GSTM2, GSTM3, GSTP1, GTF2H1, GTSE1, GUSB, GYS2, H2AB2, H2BC21, H3C11, H3C15, H4C14, H4C15, H4C5, HACE1, HAMP, HAVCR2, HAX1, HBG2, HCFC1, HCK, HDAC4, HDAC8, HDAC9, HES1, HES3, HES5, HEXIM1, HEY1, HFE, HIF1A, HIP1R, HLA-DMB, HLA-DQB1, HMGA2, HMGB1, HMOX1, HNRNPA0, HNRNPA1, HOXA9, HOXB3, HOXB8, HOXD10, HOXD13, HPCA, HPSE, HSD11B2, HSD17B4, HSP90AB1, HSPA1B, HSPA5, HSPA9, HSPB6, HSPBP1, HTATSF1, HTR1B, HTR2C, ICAM1, ICOS, ID4, IDO1, IFI27, IFNG, IFNLR1, IFT57, IGF1, IGF2BP3, IGFBP3, IGFBP7, IGL, IHH, IL12A, IL12B, IL13, IL15, IL16, IL18, IL18RAP, IL19, IL1B, IL2, IL23R, IL26, IL34, IL5, IL6, IL6ST, IL7, ILDR2, ILK, INHBA, INO80, INPP5F, INS, INSIG1, INTS8, IPO7, IRF1, IRF7, ISL1, ITFG2, ITGA1, ITGA2, ITGA3, ITGAL, ITGB1, ITGB1BP1, ITGB2, ITPR3, IZUMO1, IZUMO1R, JPH3, JUN, JUP, KALRN, KAT2A, KCNB1, KCNC4, KCNE2, KCNH8, KCNJ11, KCNJ14, KCNQ1, KDELR1, KDF1, KDM1A, KDM4C, KDM4D, KDR, KEL, KHDRBS1, KIF26B, KIF2B, KIF5C, KIR2DL4, KLHL3, KLRK1, KMO, KPNA1, KRAS, KRIT1, KRT2, LAMTOR1, LBP, LCE2B, LCE3E, LCK, LDLRAP1, LEFTY1, LELP1, LEP, LGALS3, LGMN, LILRA2, LIME1, LIX1, LMF1, LMO1, LMOD1, LMOD2, LMOD3, LPAR3, LPL, LRG1, LRP6, LRRK2, LRRTM1, LRSAM1, LTF, LUM, LUZP4, LYN, LYPD1, LZTS1, M1AP, MAB21L2, MACROD2, MADD, MAGEL2, MALT1, MAML1, MAN1B1, MAP2K1, MAP2K2, MAP3K11, MAP3K2, MAP3K5, MAP3K6, MAP4K1, MAP4K5, MAPK11, MAPKBP1, MAPRE2, MAPT, MAT2A, MBD3, MBD3L2B, MBL2, MBP, MBTD1, MBTPS2, MC1R, MDFIC, MDM2, MECOM, MEGF8, MEIOC, MEIS2, MEN1, MESP1, METTL21C, MFSD2A, MGAT4C, MGMT, MIF, MINAR1, MKKS, MLLT11, MLLT6, MLXIPL, MOCS3, MPC2, MPV17L, MRNIP, MRPL23, MRPL32, MRPL52, MRPS10, MSR1, MSX2, MT-ATP8, MT-ND1, MT-ND6, MT3, MTBP, MTLN, MTM1, MTOR, MUCL1, MYF6, MYH10, MYH3, MYH6, MYH7, MYH8, MYH9, MYO10, MYO5A, MYOC, MYOM1, MYOZ1, MYSM1, NCKAP1, NCKAP1L, NCS1, NDE1, NDEL1, NDUFA13, NDUFA2, NDUFS4, NECTIN1, NEFH, NETO1, NEUROD1, NF1, NFAM1, NFATC1, NFE2L1, NFE2L2, NGEF, NKX1-1, NKX3-2, NKX6-1, NLRP12, NLRP3, NLRP7, NME9, NOCT, NOD1, NOG, NOTCH1, NPC1, NPFF, NPPC, NR1D1, NR1H2, NR4A2, NR4A3, NRARP, NRIP1, NRP1, NTRK1, NTRK3, NUCKS1, NUDT10, NUDT9, NUMB, NUP98, NXF2, NXT1, OCIAD2, OPRM1, OR1Q1, OR2M3, OR9A2, OSBPL5, OXCT1, OXSR1, P2RX4, P2RY1, P2RY10, PABIR1, PACSIN3, PARK7, PARN, PARP10, PARP9, PAX5, PAX8, PBK, PBLD, PBRM1, PCDH17, PCDHGB3, PCK1, PCLO, PDCD11, PDCD4, PDE4D, PDGFB, PDGFRA, PDGFRB, PDZK1, PEF1, PEX19, PFN2, PFN4, PGAM5, PGAP1, PGLYRP1, PGRMC1, PHF6, PHLDA1, PHOSPHO1, PIAS1, PIBF1, PICK1, PID1, PIDD1, PIGH, PIK3C2B, PIK3CA, PIK3CG, PIK3R1, PITX3, PKD1, PKD1L2, PKIA, PKN1, PLA2G10, PLA2G5, PLA2G6, PLAGL2, PLCD4, PLEKHM1, PLIN2, PLK3, PLPP3, PLPPR5, PLXND1, PML, PNLIPRP2, PNPLA1, PNPLA8, PNPO, PODN, POLDIP2, POLK, POLR2A, POLR2B, POLR2G, POLR2M, POMC, POP5, POPDC1, POSTN, POU4F2, PPARA, PPARD, PPAT, PPFIA2, PPM1B, PPP1CA, PPP1R11, PPP1R1C, PPP2R5B, PPT1, PRAM1, PRC1, PRDM16, PRDM9, PRIM2, PRKACA, PRKCA, PRKCB, PRKCD, PRKCE, PRKCI, PRKCZ, PRKD1, PRKN, PRMT1, PRNP, PROX1, PRPF19, PRSS3, PRSS8, PRUNE1, PSAPL1, PSD3, PSMA3, PSMA5, PSMA8, PSMB11, PSMB4, PSMB6, PSMB7, PSMC1, PSMC2, PSMD10, PSMD11, PSMD2, PSMD3, PTAFR, PTCH1, PTH, PTK2B, PTPA, PTPN2, PTPN22, PTPN23, PTPN3, PTPN5, PTTG2, PYCARD, PYDC1, PYGO2, QSOX1, R3HDML, RAB11A, RAB11FIP3, RAB12, RAB18, RAB27A, RAB39B, RAB7A, RAB8A, RAB8B, RAD23A, RANGRF, RARG, RARRES2, RASGRP4, RB1, RBP1, RBPJ, RC3H1, RCC2, RDX, RECQL5, RELA, RELB, REST, RFWD3, RGCC, RGS2, RGS4, RHEB, RHOQ, RHOXF1, RIF1, RIGI, RIMBP3C, RIMS1, RIMS2, RIPK1, RIPK2, RLF, RMI2, RNASE3, RNF207, RNF212, ROPN1, ROR2, RORA, RPA1, RPL13, RPL13A, RPL36A, RPS13, RPS25, RPS6KB1, RPS7, RPS8, RPTOR, RRAGA, RREB1, RTEL1, RTN4R, RTN4RL1, SAA1, SAMD8, SAMHD1, SBDS, SCAP, SCG5, SCMH1, SCN9A, SDK2, SEC14L1, SEC16B, SEC31A, SEMA5A, SEMA7A, SEMG1, SENP6, SERPINA3, SERPINB13, SERPINB9, SERPINC1, SETD5, SF3B1, SFN, SFRP1, SGIP1, SGK3, SH3GL2, SH3RF1, SHANK1, SHANK3, SHISA7, SHOX2, SIGIRR, SIK1, SIN3A, SIRPA, SIRT1, SIRT2, SIRT4, SIX1, SIX4, SLC11A1, SLC16A13, SLC1A1, SLC1A3, SLC1A7, SLC22A5, SLC23A1, SLC25A10, SLC25A20, SLC27A3, SLC2A1, SLC2A12, SLC30A1, SLC30A8, SLC31A2, SLC37A4, SLC38A3, SLC39A12, SLC46A2, SLC4A9, SLC51B, SLC6A5, SLC7A9, SLC9A1, SLC9B1, SLC9B2, SMAD2, SMAD7, SMC5, SMYD1, SMYD2, SNAP47, SNAPIN, SNCA, SNRNP48, SNU13, SNX3, SOCS4, SOX10, SOX11, SOX17, SOX5, SPAAR, SPACA3, SPAST, SPC25, SPCS1, SPINK13, SPN, SPTBN1, SPTBN5, SPX, SRC, SRD5A1, SRGAP2C, SRI, SRXN1, SS18L1, ST3GAL3, ST8SIA6, STAC3, STAR, STARD7, STAT5B, STIM1, STK10, STK24, STK25, STK4, STOML2, STPG4, STRA6, STRC, STRN3, STX12, STXBP4, SUGT1, SYCE2, SYDE1, SYK, SYN1, SYNPO, SYP, SYT13, SYT17, SYT4, SYT5, TAB2, TAB3, TAC1, TACR3, TACSTD2, TAF1, TAF1D, TAL1, TAOK2, TAP2, TBC1D5, TBK1, TBL1XR1, TBP, TBPL2, TBX21, TBX3, TCAP, TCERG1, TDRD7, TECPR1, TERT, TFAP2A, TFAP4, TFDP1, TGFB1, TGFB2, TGFB3, TGFBR1, THBS4, THEM4, THOC3, THOC7, TIFAB, TIGAR, TLR4, TLR8, TLX2, TMEM250, TMEM65, TMOD3, TMPRSS6, TMSB4X, TNC, TNF, TNFAIP1, TNFRSF12A, TNFRSF1A, TNFSF11, TNFSF14, TNFSF4, TOB2, TOM1L2, TOMM40L, TP53, TPI1, TPM1, TPO, TPPP, TPR, TPX2, TRABD2B, TRAF6, TRAFD1, TRAT1, TREM2, TRIAP1, TRIB3, TRIL, TRIM16, TRIM31, TRIM35, TRIM37, TRIM5, TRIM58, TRIM62, TRIM71, TRIM8, TRMT10A, TRMT112, TRMT6, TRPC6, TRPM4, TRPM8, TRPV1, TSG101, TSKU, TSPAN15, TTBK1, TTYH2, TUBB8, TUSC2, TWSG1, TXNDC8, TYW1, UBC, UBE2B, UBE2C, UBE2G2, UBE2J2, UBR1, UBR2, UGP2, UGT1A3, UGT3A2, UIMC1, UMOD, UNC119, UNC13A, UPF2, UPRT, USP13, USP17L2, USP25, USP9X, UTRN, VAMP2, VAMP4, VANGL2, VASP, VEGFA, VIL1, VIRMA, VLDLR, VMA12, VPS11, VPS35, VPS37A, VPS4B, VPS51, VSX2, WDR62, WDR91, WFIKKN2, WIPF2, WNK1, WNK3, WNT1, WNT3A, WNT5A, WNT9A, XCL2, XDH, XK, XRCC2, YTHDF2, ZBTB7B, ZC3H12A, ZCCHC4, ZFPM2, ZMIZ1, ZNF205, ZNF207, ZNF268, ZNF703, ZP3, ZSWIM7
Column: bt-30-1-98-supple2.xlsx-GO_BP-Unnamed_85

Genes (1252): A1CF, A2M, AARS1, ABCA4, ABCB1, ABCC2, ABCD2, ABHD3, ABL1, ABRAXAS2, ACAA1, ACE, ACKR2, ACOD1, ACOT13, ACOT4, ACR, ACTB, ACVRL1, ADAMTS16, ADCY1, ADCY4, ADCY6, ADCY8, ADCYAP1, ADCYAP1R1, ADD1, ADGRB1, ADGRG1, ADH4, ADIPOR1, ADM, ADRA2A, AGAP2, AGRP, AGT, AGTR2, AICDA, AIF1, AIFM1, AKAP4, AKAP8L, AKT1, ALDH1A2, ALDH1L2, ALDH3A1, ALDH7A1, ALDH8A1, ALOX12B, AMBP, ANGPT2, ANKRD13C, ANLN, ANO6, ANTXR1, ANXA1, AP1AR, AP2A2, AP2M1, AP3B1, AP3D1, APBA2, APOA1, APOA5, APOB, APOBEC3A, APOBEC3C, APOBEC3H, APOC3, APOE, APPL2, APRT, AQP1, AR, AREG, ARG1, ARHGAP36, ARHGAP8, ARHGEF12, ARHGEF16, ARID3B, ARK2C, ARL6IP1, ASAH2, ASPH, ATAD1, ATF4, ATG12, ATM, ATP13A2, ATP1B2, ATP2B2, ATP6V0A2, ATP6V0A4, ATP6V0B, ATP6V1G1, ATP6V1G3, ATP7B, ATP8B2, ATRAID, ATXN3, AVP, B3GNT4, B4GALT3, BACH1, BANK1, BAZ1A, BCL11A, BCL2L13, BCL3, BCR, BDH2, BECN1, BGLAP, BHLHE41, BID, BIN1, BLM, BMI1, BMP5, BMP6, BMP7, BMPER, BMPR1A, BMPR2, BORCS5, BRCA2, BRCC3, BRD7, BRSK2, BST1, BST2, BTC, BTG3, BTK, BTLA, C1QTNF12, C9orf72, CACNB2, CACNB3, CACNG5, CAD, CADM1, CADM2, CALM1, CALM2, CAMK2B, CANX, CAPN10, CARD16, CARHSP1, CASR, CATIP, CATSPER2, CATSPER4, CAV1, CAV3, CBL, CCK, CCL1, CCL2, CCL21, CCL25, CCL5, CCN1, CCNB1, CCNF, CCR2, CCR3, CCR5, CCR6, CCSAP, CCT4, CD19, CD2, CD300A, CD300LF, CD80, CDC40, CDC42, CDC42EP5, CDC45, CDC6, CDIP1, CDK5RAP1, CDK5RAP2, CDT1, CEBPA, CELF1, CELF6, CENPE, CENPN, CEP126, CEP290, CEP97, CER1, CETP, CFAP20, CFLAR, CHFR, CHM, CHRM3, CHRM5, CHRNA4, CHRNA7, CHRNB2, CHST6, CHTOP, CKAP4, CLASP1, CLASP2, CLEC16A, CLEC4G, CLIC2, CLIC4, CLN3, CLNS1A, CLPX, CLTRN, CMA1, CNOT1, CNOT11, CNOT6, CNOT7, CNR1, CNTN2, CNTN6, CNTNAP2, COL12A1, COL1A2, COL2A1, COL4A3, COPS5, CORO1A, COX4I1, COX6A1, CPSF3, CPT1A, CPXM1, CR1, CREB1, CREBBP, CRHR2, CRIP2, CRK, CRKL, CRPPA, CRY1, CRYAB, CSF1R, CSK, CSNK1A1L, CSNK1D, CST4, CTH, CTHRC1, CTNNA2, CTNNB1, CTNS, CTSC, CTSK, CTSS, CTSV, CUBN, CUL3, CUL4A, CWC22, CWH43, CX3CL1, CXCL10, CXCL17, CXCL8, CXCL9, CYP19A1, CYP24A1, CYP26A1, CYP26B1, CYP27B1, CYP2D6, CYP2U1, CYP2W1, CYP4A22, DAB1, DAB2IP, DAG1, DAPK2, DARS1, DCDC2, DCK, DCTN1, DDC, DDIT3, DDX10, DDX39B, DEFB121, DENND5A, DERL2, DET1, DHFR, DHODH, DISP3, DKKL1, DLC1, DLG1, DLG4, DLK2, DLL1, DLX5, DMBT1, DMD, DNAAF11, DNAJA3, DNAJB11, DNM2, DNM3, DOCK2, DOCK7, DOLK, DPM2, DPP4, DPPA4, DRAXIN, DRD3, DRG1, DSP, DTL, DTX3L, DUOX1, DUOX2, DUSP1, DUSP22, DUSP4, DUSP6, DUSP9, DVL1, DVL3, E2F7, ECD, ECH1, ECT2L, EDDM3A, EDN1, EFNA2, EFNA5, EGFR, EGR2, EIF2AK4, EIF2B2, EIF2S1, EIF3B, EIF4G1, EIF5A2, ELAC1, ELANE, ELOVL6, EME1, EML2, ENDOG, ENPP1, EOMES, EP300, EPHA1, EPHA2, EPHA7, EPHB3, EPM2AIP1, EPO, ERBB2, ERCC3, EREG, ERFE, ERO1A, ERRFI1, ESPL1, ESPN, ESR1, ETF1, ETFBKMT, ETV2, EXOSC6, EXOSC7, EXPH5, EXTL2, EYA1, F2R, F2RL1, FABP1, FADD, FADS2, FAIM2, FAS, FASLG, FASN, FBXO22, FBXO4, FBXO45, FBXW7, FCER1G, FCGR1A, FCGR2B, FECH, FER, FERMT2, FGB, FGD2, FGF2, FGF7, FGF9, FGFBP1, FGFR1, FGG, FKBP1B, FKBP4, FKBP6, FLCN, FLNA, FLT1, FNIP1, FOLR2, FOS, FOXA1, FOXA2, FOXC1, FOXD3, FOXF2, FOXH1, FOXK2, FOXP3, FPR1, FRZB, FUZ, FYN, FZD4, FZD5, GABRA1, GAK, GAL, GALNT1, GAP43, GAS6, GATA3, GBP1, GCNT2, GDF2, GDNF, GFUS, GGA3, GHR, GHRHR, GHRL, GINS4, GLI3, GLUL, GMFB, GNAI2, GNAS, GORAB, GPAM, GPER1, GPLD1, GPM6A, GPNMB, GPR183, GPR27, GPR65, GPR68, GPRC5A, GPS2, GPSM1, GPSM3, GREB1L, GREM1, GREM2, GRIN1, GRIN2A, GRIN2B, GRIN3B, GSDMD, GSG1L, GSK3B, GSPT1, GSTM3, GSTM4, GSTP1, GTF2H2, H2AB1, H3C13, H3C8, H4C13, H4C5, HAAO, HAPLN2, HAUS3, HBQ1, HCN2, HCRT, HDAC1, HDAC11, HDAC2, HELT, HES1, HEXA, HEY2, HFE, HGF, HGSNAT, HIPK1, HK1, HLA-DPA1, HLA-DQB2, HMGA1, HMGA2, HMGB1, HMSD, HNRNPA2B1, HNRNPD, HOXA10, HOXA2, HOXC4, HOXD13, HPS3, HPX, HRG, HRH1, HSBP1L1, HSD3B1, HSF1, HSP90AA1, HSP90AB1, HSPA1A, HSPA6, HSPB1, HTR1B, HTR2A, HTR2B, ICA1, ICAM1, ID1, ID2, IDO1, IFIT2, IGF1, IGF1R, IGF2BP2, IGFBP5, IL10, IL12B, IL15, IL17B, IL18, IL1RAPL1, IL20RB, IL21, IL23A, IL24, IL36R, IL6, IL7, ILF3, ILK, IMMP2L, IMMT, IMPDH2, ING2, INO80, INO80C, INPP5J, INPP5K, INS, INSR, INTU, IPO5, IQGAP2, IRAG2, IRAK4, IREB2, IRF8, IRS2, IRX3, ISG15, ISL1, ISM1, ITGA2, ITGA4, ITGA5, ITGAM, ITGB1, ITGB2, ITGB8, JAK1, JAK2, JAK3, JARID2, JHY, JPH3, JUP, KALRN, KASH5, KCNA1, KCND1, KCNJ10, KCNJ11, KCNK1, KCNV1, KCTD11, KDM1A, KDM2B, KERA, KGD4, KIF14, KIF18A, KIF1B, KIF5B, KIFAP3, KIR3DL1, KIRREL1, KIT, KL, KLF4, KLHL22, KMO, KNG1, KNL1, KPNB1, KRT26, KRTAP4-8, KYAT1, LARS1, LCAT, LDB1, LDLRAP1, LDOC1, LEFTY2, LEO1, LEP, LEPR, LGALS13, LGALS3, LGR4, LHX1, LILRB1, LIMA1, LINGO1, LOC102724971, LPAR1, LPAR3, LRIG1, LRP1, LRP4, LRP5, LRRC26, LRRK2, LRTM2, LYN, LYZL1, MACF1, MAGEF1, MAN2A1, MAN2C1, MAP1LC3A, MAP1S, MAP2K2, MAP2K3, MAP3K1, MAP3K13, MAP4K1, MAP4K4, MAPK1, MAPK10, MAPK13, MAPK8, MAPK8IP3, MAPK9, MAS1L, MAT2B, MAVS, MAX, MC2R, MC3R, MCFD2, MCOLN2, MDH2, MECP2, MED1, MEF2C, MEGF8, MEI1, MET, METTL16, MICALL1, MID1IP1, MIEF2, MIF, MKS1, MLH3, MLLT6, MLXIPL, MLYCD, MMP20, MMP8, MOAP1, MOSPD2, MPST, MR1, MRGPRX2, MRPL11, MRPL12, MRPL22, MSN, MT-CO2, MT-ND2, MTHFR, MTNR1B, MTOR, MUC15, MUC17, MUSK, MXD4, MXI1, MYB, MYH10, MYH3, MYH4, MYH6, MYL1, MYL2, MYLK, MYO10, MYO5B, MYOC, MYOCD, MYOM3, MYSM1, NADSYN1, NAGA, NAT10, NBAS, NCEH1, NCK2, NCKAP1, NCOA1, NDC1, NDE1, NDUFA3, NDUFB11, NDUFS5, NECTIN1, NECTIN2, NEDD4, NEFH, NEFL, NEK10, NEK2, NELFA, NES, NEURL1, NEUROD2, NF1, NF2, NFAM1, NFATC2, NHERF1, NHLRC1, NIPBL, NKAIN2, NKX2-1, NLGN3, NLRC4, NLRP1, NLRP6, NME5, NMT1, NNAT, NOG, NOLC1, NOP10, NOP53, NOS1AP, NPHP3, NPR2, NPRL2, NPTN, NQO2, NR1H4, NR6A1, NRARP, NRBP2, NRP1, NSMCE2, NSUN2, NTF4, NTRK2, NUDT10, NUMA1, NUP205, NUP214, NUP35, NUP42, NUS1, OMA1, OR2A14, OR2T12, OR51E2, OR52E2, OR7D2, OS9, OSBP2, OSBPL6, OTUB1, P2RX2, P2RX7, P2RY12, P2RY4, P4HB, PAEP, PAG1, PAK1, PALM, PARK7, PARP10, PARP9, PARVA, PAWR, PAX7, PBLD, PCDHGB2, PCF11, PCID2, PCLO, PCSK9, PDE12, PDGFRA, PDP2, PDPK1, PENK, PEX5, PEX7, PFDN6, PFKFB1, PGLYRP1, PHACTR4, PHF1, PHLPP2, PIAS1, PIDD1, PIH1D1, PIK3C2A, PIK3C3, PIK3CA, PIK3R3, PIK3R6, PIP4K2A, PITRM1, PIWIL4, PKD1, PKD2, PKDCC, PKN2, PKP2, PLA2G10, PLA2G2A, PLAUR, PLCG1, PLCH1, PLEK, PLEKHB1, PLEKHG6, PLK1, PLPP4, PLSCR2, PLXNA1, PLXND1, PMEPA1, PML, POLE3, POLM, POLR2B, POLR2C, POLR3F, PON1, PPA2, PPARA, PPARG, PPFIA1, PPIL6, PPM1A, PPP1CA, PPP1R15A, PPP1R2B, PPP1R3B, PPP2R1A, PPP2R3C, PPP2R5A, PPP2R5C, PPP3CA, PRDM5, PRDM9, PRDX3, PRDX5, PRKAA1, PRKACA, PRKAR2B, PRKCE, PRKCG, PRKCSH, PRKCZ, PRKDC, PROM2, PRORP, PROX1, PRXL2A, PSEN1, PSEN2, PSMA1, PSMA4, PSMA6, PSMB5, PSMB7, PSMB8, PSMC2, PSMC3, PSMD12, PSMD3, PSMD4, PTBP1, PTCH1, PTEN, PTGS1, PTGS2, PTK2B, PTK7, PTN, PTPN1, PTPN22, PTPRC, PTTG1, PYCARD, RAB10, RAB11A, RAB27B, RAB31, RAB3D, RAB3IP, RAB40A, RAB40B, RAD23A, RAD23B, RAD54L, RAF1, RAPGEF1, RARA, RBM22, RBM4B, RBMY1B, RBMY1F, RBP2, RD3, RELB, RET, REV1, RFWD3, RGP1, RGS14, RGS2, RGS4, RHAG, RHOA, RHOT1, RHOV, RICTOR, RIMS3, RIOK2, RIPK1, RNASE6, RNF168, RNF20, RNF4, RNMT, ROCK1, ROCK2, RPA2, RPL13A, RPL15, RPL7, RPLP0, RPLP1, RPS14, RPS15, RPS26, RPS9, RRN3, RRP15, RSU1, RTKN2, RTN4, S100A8, SARNP, SART1, SAV1, SCARB1, SCN10A, SCN3B, SCN5A, SCO1, SCP2, SDC4, SDCCAG8, SDK2, SEC13, SEC22A, SELENOS, SEMA4D, SEMA5A, SEMA7A, SEMG2, SENP1, SERPINA12, SERPINE2, SESN2, SETX, SFN, SFRP1, SFRP2, SGMS1, SGPL1, SGSM3, SH2D1B, SHFL, SHH, SHISA9, SHLD1, SHLD3, SHROOM1, SHROOM2, SIDT2, SIGLEC10, SIN3A, SIRPA, SLC10A4, SLC11A2, SLC1A1, SLC1A3, SLC1A4, SLC25A14, SLC25A25, SLC25A33, SLC25A6, SLC27A2, SLC27A5, SLC2A2, SLC30A1, SLC31A1, SLC35A5, SLC38A5, SLC4A11, SLC6A1, SLC9A2, SLC9A4, SLIT1, SLIT2, SLITRK5, SLX1B, SMAD4, SMARCD3, SMO, SMPD1, SMPD3, SMTN, SMURF2, SNAI2, SNAPIN, SNCA, SNF8, SNTA1, SNX33, SOAT2, SOD1, SOX10, SPATA25, SPEF1, SPEM3, SPHK1, SPINK5, SPINT2, SPO11, SPRN, SPTA1, SPTBN2, SPX, SQSTM1, SREBF1, SRFBP1, SRPX2, SS18L2, SSTR1, STAT1, STAT3, STC2, STK39, STOM, STRA6, STRAP, STRN3, STX16, STX17, STYX, STYXL1, SUB1, SULF2, SULT1E1, SVIP, SWI5, SYNPO2, SYP, SYS1, SYT1, SYT11, SYT5, SYT7, SYT8, TACR2, TACR3, TACSTD2, TADA3, TAF11L2, TAF1L, TAF6L, TAPBP, TBC1D16, TBL2, TBX21, TBX5, TCAP, TCF15, TCF23, TFDP1, TFDP2, TFF2, TGFB1, TGFB2, TGFBR1, TGFBR2, THBS1, TIMM22, TJP2, TLR9, TMC8, TMEM17, TMEM64, TMOD2, TNF, TNFAIP3, TNFRSF11A, TNFRSF13C, TNFRSF14, TNFRSF1B, TNFSF11, TNFSF4, TNFSF9, TNIK, TNR, TOMM20L, TP53, TPM1, TRAFD1, TRAPPC8, TREX1, TRIM21, TRIOBP, TRPC6, TRPM2, TRPV2, TRPV4, TSPAN12, TSPAN6, TSPO, TSPOAP1, TSPYL2, TTF1, TTL, TTN, TULP3, TUT4, TWIST2, TWNK, TXN, TYK2, UBASH3B, UBE2B, UBE2N, UBQLN2, UBXN2B, ULK3, UNC119, UNC13A, UNG, UQCC1, UQCC3, USP17L2, USP25, USP33, USP39, USP43, USP46, VAMP3, VAMP7, VAMP8, VANGL2, VCP, VDR, VEGFA, VIP, VPS11, VPS18, VPS4A, VSIG4, VSTM2L, VWA1, WAC, WAS, WASF3, WASL, WDR35, WDTC1, WIPF2, WNK2, WNT11, WNT4, WNT5A, WNT6, WNT9B, XCL2, XIAP, XIRP2, XPC, XRN1, YBX2, YTHDC2, YWHAE, YY1, ZBTB7A, ZC3H12A, ZC3H13, ZDHHC22, ZFP36L1, ZFYVE28, ZNF143, ZNF205, ZNF335, ZNF365, ZNF366, ZSWIM2
Column: bt-30-1-98-supple2.xlsx-GO_BP-Unnamed_86

Paper: PMC8724844 (part 44 of 138)
